Paper: PMC7696319
Source: Rummagene, which extracts columns of genes from supplementary tables. Genes are given as human symbols even where the study used another organism, and not in the table's order.

Column: genes-11-01328.nxml--Variant_Identified
Genes (5): SMAD9, ATP13A3, ABCC8, PDGFD, BMP10
